Paper: PMC5390115 (part 34 of 38)
Source: Rummagene, which extracts columns of genes from supplementary tables. Genes are given as human symbols even where the study used another organism, and not in the table's order.

Column: mmc3.xlsx-DE_Lists_Exp_2-Unnamed_18
Genes (2246): A2M, A4GALT, ABCA2, ABCA3, ABCA4, ABCA5, ABCA6, ABCA8, ABCB1, ABCB9, ABCC2, ABCC3, ABCC4, ABCG1, ABCG2, ABCG4, ABHD14B, ABHD15, ABI3, ABI3BP, ABLIM3, ABTB1, ACADVL, ACCS, ACE, ACKR3, ACOT9, ACOX3, ACP2, ACP5, ACSF2, ACSL1, ACSL5, ACSS1, ACTA2, ACVR1, ACVRL1, ACYP2, ADAM15, ADAM17, ADAM19, ADAM9, ADAMTS1, ADAMTS18, ADAMTS4, ADAMTS6, ADAMTS9, ADAMTSL1, ADARB1, ADCK2, ADCY4, ADCY7, ADGRA2, ADGRF5, ADGRG1, ADGRG6, ADGRL4, ADIRF, ADORA2A, ADORA2B, ADPRM, ADRB2, AFAP1, AFAP1L1, AGAP3, AGFG2, AGPAT3, AHNAK, AHNAK2, AHR, AHRR, AIP, AK1, AK3, AKAP12, AKR1C3, AKT3, ALDH1A1, ALDH1A2, ALDH2, ALDH3A1, ALX1, AMDHD2, AMFR, AMIGO2, ANGPT2, ANGPTL2, ANGPTL4, ANKH, ANKRD1, ANKRD13D, ANKRD30B, ANKRD55, ANO10, ANP32B, ANPEP, ANTXR2, ANXA1, ANXA2, ANXA2R, ANXA4, ANXA5, ANXA6, AP1B1, AP1S1, AP2A2, AP5B1, AP5S1, APBB1, APLN, APLP2, APMAP, APOBEC3G, APOD, APOL1, APOL2, APOL3, APOL6, APOLD1, APP, APPBP2, AQP1, ARFGAP3, ARFRP1, ARHGAP10, ARHGAP18, ARHGAP20, ARHGAP24, ARHGAP27, ARHGAP29, ARHGAP31, ARHGDIB, ARHGEF12, ARHGEF15, ARHGEF17, ARHGEF28, ARHGEF3, ARHGEF37, ARID5B, ARL2BP, ARL4A, ARL6IP4, ARL6IP5, ARMCX3, ARPC1B, ARPC3, ARPC5, ARRB1, ARRDC2, ARRDC3, ARSA, ARSD, ARSG, ART4, ASAP2, ASB8, ASB9, ASGR1, ASRGL1, ATF6, ATF6B, ATG4A, ATG7, ATG9B, ATL3, ATOH8, ATOSA, ATP10D, ATP2B4, ATP6AP1, ATP6V0D1, ATP6V0E1, ATP7A, ATP8B1, ATP9A, ATXN1, B2M, B3GALNT1, B3GALT4, B3GAT3, B3GNT5, B3GNT8, B3GNT9, B4GALT1, B4GALT7, BAALC, BACE1, BACE2, BAD, BAG3, BAHCC1, BAZ1A, BBIP1, BBOF1, BBS12, BBS2, BCAP29, BCAR3, BCL3, BCL6, BCL6B, BCORL1, BGN, BHLHE40, BIRC3, BIVM, BLVRA, BLVRB, BMERB1, BMI1, BMP1, BMP2, BMP4, BMP6, BMPER, BMPR2, BMX, BNC1, BNIP3, BOK, BOLA1, BORCS6, BORCS7, BORCS8, BRI3, BST1, BST2, BTBD19, BTBD6, BTD, BTG1, BTG2, BTN3A1, BTN3A2, BTN3A3, C11orf68, C11orf91, C11orf96, C1GALT1C1, C1QTNF5, C1QTNF6, C1RL, C1orf115, C1orf54, C2CD2L, C2CD4A, C5orf24, C6orf89, C7orf25, C8orf48, CABCOCO1, CACNB3, CACNG6, CALCOCO1, CALCOCO2, CALCRL, CALHM2, CALHM5, CALR, CAMK1, CAMK2D, CAMLG, CAMTA2, CANT1, CAPN2, CAPNS1, CAPZA2, CARD10, CARD16, CARD19, CARD6, CARD8, CASP1, CASP12, CASP4, CASP7, CAST, CAT, CATSPER1, CAV1, CAV2, CAVIN1, CAVIN2, CBR3, CBX4, CCDC107, CCDC126, CCDC149, CCDC159, CCDC167, CCDC22, CCDC25, CCDC32, CCDC50, CCDC68, CCDC71L, CCDC80, CCDC85A, CCDC90B, CCDC92, CCDC9B, CCL14, CCL2, CCM2, CCM2L, CCND3, CCNDBP1, CCNG2, CCPG1, CCRL2, CCSER2, CD109, CD151, CD163L1, CD274, CD34, CD36, CD40, CD44, CD47, CD55, CD59, CD63, CD68, CD82, CD9, CD93, CD99, CD99L2, CDADC1, CDC25B, CDC37, CDC42EP1, CDC42EP3, CDC42EP4, CDC42EP5, CDC50A, CDH11, CDH13, CDH5, CDK17, CDK19, CDKL3, CDKN1A, CDKN1B, CDKN2A, CDKN2B, CDKN2C, CDYL2, CENPS-CORT, CEP112, CEP126, CERCAM, CES2, CFAP206, CFAP36, CFB, CFH, CFI, CFL2, CFP, CHCHD2, CHD3, CHIC2, CHMP2A, CHMP3, CHMP4A, CHMP6, CHN2, CHPF2, CHST1, CHST11, CHST12, CHST15, CIB1, CIRSR, CKAP4, CKLF, CLDN11, CLDN14, CLDN15, CLDN5, CLEC10A, CLEC14A, CLEC1A, CLEC2B, CLEC3B, CLIC1, CLIP4, CLK3, CLMB, CLN5, CLSTN3, CLTB, CLU, CMBL, CMKLR1, CMPK1, CMTM3, CNOT6L, CNPY4, CNRIP1, CNTNAP1, CNTNAP3, CNTNAP3B, COBLL1, COL12A1, COL13A1, COL15A1, COL17A1, COL18A1, COL3A1, COL4A1, COL4A2, COL4A5, COL5A1, COL5A2, COL8A1, COLEC12, COLGALT1, COMMD3, COMMD3-BMI1, COMMD8, COMMD9, COMT, COPZ2, COQ6, CORO1B, CORO7, COX7A1, CPA3, CPD, CPEB2, CPNE2, CPNE5, CPNE8, CPPED1, CPQ, CPT1A, CRACDL, CRACR2A, CRAT, CREBRF, CRELD1, CREM, CRIM1, CRIP1, CRIP2, CROT, CRTAC1, CRTC3, CRYL1, CRYZL1, CSF1, CSF2RB, CSGALNACT1, CSGALNACT2, CSRNP1, CST3, CSTB, CTBS, CTDSP1, CTHRC1, CTIF, CTSA, CTSB, CTSD, CTSF, CTSL, CTSO, CTSS, CTSZ, CTTNBP2NL, CUBN, CUEDC1, CUEDC2, CUL7, CUL9, CXCL1, CXCL16, CXCL2, CXCL8, CXCR4, CYB561A3, CYB5D2, CYB5R1, CYB5R3, CYBRD1, CYP1A1, CYP26B1, CYP27A1, CYP2C8, CYRIA, CYSTM1, CYTH1, DAB2, DACH1, DAP, DAZAP2, DBNL, DCAF6, DCBLD1, DCHS1, DCLK2, DCTN2, DCTN3, DCUN1D3, DDAH2, DDB2, DDIT3, DDIT4, DDR2, DDX43, DDX60, DDX60L, DEAF1, DECR1, DECR2, DEGS1, DEMA1, DENND3, DENND4A, DENND4C, DENND5A, DEPP1, DGKA, DGKH, DGKQ, DGLUCY, DHRS3, DHRS7B, DHX32, DHX58, DIPK1B, DIPK2B, DISC1, DIXDC1, DKK1, DKK3, DLC1, DLL1, DLL4, DMTN, DNAAF9, DNAH1, DNAH8, DNAJB4, DNAJB9, DNAJC1, DNAJC15, DNAJC3, DNAL4, DNASE1L1, DNASE2, DOCK10, DOCK4, DOCK6, DOCK8, DOCK9, DOK1, DPP4, DPP7, DPY19L1, DPYD, DPYSL4, DRAM1, DRC7, DTNBP1, DTX3L, DUSP1, DUSP10, DUSP14, DUSP18, DUSP22, DUSP3, DUSP4, DYNLT3, DYNLT5, DYSF, EBF4, ECE1, ECHDC2, ECM1, ECSCR, EDEM1, EDEM2, EDN1, EEF1AKMT1, EEF1AKMT3, EFEMP1, EFEMP2, EFHD2, EFNA1, EFNB1, EFNB2, EGFL7, EGLN1, EHBP1L1, EHD1, EHD2, EHD4, EHHADH, ELF1, ELF4, ELK3, ELK4, ELMO1, ELMOD1, ELOVL1, EMC3, EMCN, EML3, EMP1, EMP3, ENDOD1, ENDOV, ENG, ENKD1, ENTPD1, ENTPD5, EOGT, EOLA1, EPAS1, EPB41L3, EPB41L4A, EPHA4, EPHB2, EPHB4, EPHX4, EPOR, EPS8, EPSTI1, ERAP1, ERAP2, ERG, ERGIC3, ERMAP, ERN1, ESAM, ESM1, ESR2, ESYT2, ETFB, ETHE1, ETS1, EVA1A, EVA1B, EVA1C, EVC, EVI5L, EXD3, EXOC3L1, EXOC6, EXT2, F2R, F2RL2, F2RL3, FABP4, FAM107B, FAM114A1, FAM114A2, FAM124B, FAM156B, FAM161B, FAM162B, FAM167B, FAM174B, FAM241A, FAM43A, FAM50A, FAM78A, FAM89A, FAM89B, FANK1, FAS, FAT4, FBLIM1, FBLN7, FBN1, FBN2, FBRS, FBXL17, FBXL2, FBXL3, FBXO25, FBXO32, FBXO4, FBXO8, FBXW5, FCGRT, FCHO2, FCHSD2, FCSK, FDXR, FERMT3, FES, FEZ1, FEZ2, FGD5, FHIP2B, FHL2, FILIP1L, FIS1, FKBP9, FLI1, FLNB, FLNC, FLRT2, FLT4, FLYWCH2, FMNL3, FN1, FNDC11, FNDC3B, FNDC4, FOS, FOSB, FOSL1, FOSL2, FOXC1, FOXC2, FOXF1, FOXL1, FOXP1, FPGT-TNNI3K, FRMD3, FRMD4B, FRMD6, FRMD8, FRS3, FRY, FSTL3, FTH1, FTL, FUCA1, FURIN, FUT8, FZD4, FZD6, G6PD, GAA, GAB2, GAB3, GABARAP, GABBR2, GADD45A, GALE, GALK2, GALNS, GALNT1, GALNT10, GALNT15, GALNT6, GAS2L1, GAS6, GASK1B, GATA2, GATA3, GATA6, GBA1, GBE1, GBGT1, GBP1, GBP2, GBP3, GCLM, GCOM1, GDF15, GDPD5, GGACT, GGT5, GHDC, GIMAP1, GIMAP1-GIMAP5, GIMAP2, GIMAP4, GIMAP5, GIMAP6, GIMAP7, GIMAP8, GINM1, GIPC2, GIPC3, GIT2, GJA4, GJA5, GLB1, GLB1L, GLCE, GLIPR1, GLIPR2, GLIS3, GLMP, GLRB, GMFG, GMPR, GNAI1, GNAI2, GNB2, GNG11, GNG12, GNPTG, GNS, GPD1L, GPER1, GPR108, GPR143, GPR146, GPR162, GPR4, GPR75-ASB3, GPRC5A, GPSM3, GPX1, GPX4, GRAMD1C, GRAP, GRAPL, GREB1L, GRINA, GRK4, GRK5, GRN, GSAP, GSDMD, GSDME, GSN, GSTK1, GSTO1, GSTT2, GTF2IRD2B, GUCY1B1, GUK1, GYG1, H1-0, H2AC18, H2AC19, H2AJ, H6PD, HADHB, HAGH, HAPLN1, HBA1, HBE1, HBEGF, HBG2, HBP1, HCFC2, HCLS1, HEBP1, HEBP2, HECA, HECW2, HEG1, HELZ2, HERC3, HERPUD1, HES1, HES2, HEXA, HEXB, HEY1, HFE, HGF, HGSNAT, HHAT, HHEX, HHIP, HIC1, HID1, HIP1R, HIPK3, HLA-A, HLA-B, HLA-C, HLA-E, HLA-G, HLX, HMGCL, HMOX1, HOMER3, HOPX, HOXA1, HOXA10, HOXA11, HOXA3, HOXA4, HOXA5, HOXA6, HOXA7, HOXA9, HOXB2, HOXB3, HOXB4, HOXB6, HOXB7, HOXB8, HOXC10, HOXC6, HOXC9, HOXD1, HOXD8, HOXD9, HPCAL1, HPS1, HPSE, HRAS, HRH1, HS1BP3, HS3ST1, HSD17B11, HSD17B14, HSD3B7, HSPA12B, HSPA6, HSPB1, HSPG2, HTATIP2, HTR1B, HTR1D, HTR2B, HTRA1, HTRA3, HYAL2, HYI, IAH1, ICAM1, ICAM2, IDNK, IER3, IER5, IER5L, IFFO2, IFI16, IFI27, IFI27L2, IFI35, IFI44, IFI44L, IFI6, IFIH1, IFIT2, IFIT3, IFITM3, IFNAR1, IFNAR2, IFNGR1, IFT20, IFT43, IGBP1, IGF2, IGFBP4, IGFBP5, IGFBP7, IHO1, IKBIP, IL10RB, IL13RA1, IL15RA, IL16, IL17D, IL17RC, IL18R1, IL1R1, IL32, IL33, IL33R, IL3RA, IL4I1, IL6, IL6R, IL6ST, IL7R, INF2, INHBB, INKA1, INPP1, INPP5D, INPP5K, INVS, IRAK2, IRAK3, IRAK4, IRF1, IRF2, IRF7, IRF9, ISG15, ISG20, ISY1-RAB43, ITFG1, ITGA10, ITGA11, ITGA2, ITGA3, ITGA5, ITGAV, ITGB1, ITGB3, ITGB4, ITGBL1, ITM2B, ITPKB, ITPKC, ITPRID2, ITPRIP, ITPRIPL2, ITSN2, JAG1, JAG2, JAK1, JAK2, JAM3, JCAD, JHY, JOSD1, JOSD2, JUN, JUNB, KANK3, KAT2B, KCNAB1, KCNJ2, KCNN3, KCNN4, KCTD12, KCTD21, KDELR3, KDR, KIAA1549L, KIAA1614, KIAA1671, KIF13B, KIF9, KIFAP3, KIFC3, KITLG, KLF2, KLF3, KLF4, KLF6, KLF9, KLHDC8B, KLHL22, KLHL24, KLHL29, KLHL5, KLHL6, KRCC1, KRT7, KYNU, L3MBTL3, LACC1, LACTB, LAMA4, LAMA5, LAMB1, LAMB2, LAMB3, LAMC1, LAMP1, LAMP2, LAMTOR2, LAPTM5, LBX2, LCA5, LDB2, LDLRAD2, LEPR, LEPROT, LGALS1, LGALS3, LGALS8, LGALS9, LHX6, LIG4, LIMCH1, LIMS1, LIMS2, LIMS3, LIPA, LIX1L, LMAN2, LMBR1L, LMF1, LMF2, LMNA, LMO2, LNPEP, LONRF3, LOX, LOXL2, LPAR6, LPCAT2, LPIN1, LPXN, LRIG3, LRMDA, LRP10, LRP11, LRP5, LRRC1, LRRC27, LRRC28, LRRC32, LRRC43, LRRC70, LRRC8C, LRRK1, LRRK2, LSP1, LTAP1, LTBP1, LTBP2, LTBP3, LTBR, LUM, LURAP1L, LXN, LY75-CD302, LY96, LYL1, LYRM1, LYSMD2, LYST, LYVE1, LZTR1, MAFF, MAGED2, MALL, MAML3, MAMLD1, MAN1A1, MAN1B1, MAN2A2, MAN2B2, MANSC1, MAOA, MAP1LC3A, MAP1LC3B, MAP2, MAP2K5, MAP3K11, MAP3K3, MAP3K5, MAP3K6, MAP3K7CL, MAP4K2, MAP7D1, MAPK11, MAPK12, MAPK3, MAPRE3, MARCHF2, MARCHF3, MARCHF8, MARK4, MARVELD1, MAST4, MATCAP2, MBD2, MBNL1, MBNL2, MCAM, MCTP1, MDK, ME1, ME3, MECOM, MEDAG, MEF2C, MEGF6, MEGF9, MEIS1, MEIS2, MEOX2, MERTK, MET, METRNL, MFNG, MFRP, MFSD1, MFSD6, MGARP, MGAT1, MGAT4A, MGAT4B, MGAT5, MGLL, MGP, MGST2, MICA, MICAL2, MICALL2, MICOS10-NBL1, MICOS13, MID2, MIEN1, MIF4GD, MIMS2, MINDY1, MKNK2, MLKL, MLLT3, MLLT6, MMP1, MMP10, MMP14, MMP2, MMRN1, MMRN2, MOB2, MOB3A, MOCS2, MORC4, MOV10L1, MPG, MPP1, MPP4, MPZL2, MPZL3, MRC2, MROH1, MRPL53, MS4A6A, MSL3, MSMP, MSN, MSRA, MSRB3, MSX1, MTARC2, MTM1, MTSS1, MTURN, MTUS1, MVB12A, MVP, MX1, MXD4, MXI1, MXRA7, MYCT1, MYDGF, MYH9, MYL12A, MYL12B, MYO1C, MYO1D, MYO5A, MYO6, MYO7A, MYOF, MYOM3, MYORG, MYRIP, MYZAP, N4BP2L1, NAA38, NABP1, NADSYN1, NAGA, NAGLU, NAGPA, NAMPT, NAPRT, NAT1, NBL1, NBR1, NCEH1, NCOA7, NCSTN, NDRG1, NDRG4, NDUFAF3, NDUFB5, NDUFB7, NECAP2, NEDD4, NEDD9, NEGR1, NEK11, NEK6, NENF, NEU1, NFATC1, NFATC2, NFIA, NFIB, NFIC, NFIX, NFKB1, NFKB2, NFKBIA, NHERF2, NHSL2, NIBAN2, NID1, NID2, NIN, NINJ1, NIPAL2, NIPAL3, NIPSNAP3A, NKAPL, NLRC5, NLRP1, NLRP2, NMI, NMNAT1, NMRK1, NNMT, NNT, NOD1, NOL3, NOMO2, NOS3, NOSTRIN, NOTCH1, NOTCH4, NOX4, NPAS2, NPC2, NPDC1, NPR1, NQO1, NR1D1, NR1H2, NR2F1, NR2F2, NR3C1, NR3C2, NRCAM, NRG1, NRG3, NRGN, NRN1, NRP1, NRP2, NRROS, NRSN2, NT5E, NTAN1, NTN4, NTNG2, NUCB1, NUCB2, NUDT14, NUDT18, NUDT2, NUDT4, NUPR1, OAF, OAS1, OAS2, OAS3, OASL, OPHN1, OPRL1, OPTN, ORAI1, ORAI2, ORAI3, OS9, OSBP2, OSBPL3, OSBPL5, OSGIN1, OSMR, OSTF1, OTUB2, OXSM, P2RX4, P3H1, P3H3, P4HA2, P4HA3, P4HB, PALLD, PALM, PALM2AKAP2, PALMD, PAM, PANX2, PAPSS2, PAQR8, PARD3B, PARP10, PARP14, PARP3, PARP9, PARVA, PARVB, PBXIP1, PCBD1, PCDH10, PCDH12, PCDH19, PCDH7, PCDHGA11, PCDHGA12, PCDHGA2, PCDHGA4, PCDHGA6, PCDHGA7, PCDHGB5, PCGF5, PCMTD1, PCTP, PCYOX1L, PDCD1LG2, PDE10A, PDE1C, PDE2A, PDE3A, PDE4B, PDE4D, PDE7B, PDE8A, PDGFB, PDGFD, PDIA5, PDK4, PDLIM4, PDLIM5, PDZD11, PEAR1, PECAM1, PEX11A, PEX11B, PEX16, PEX6, PFKL, PGF, PHC2, PHETA2, PHF11, PHLDA1, PHLDA2, PHLDA3, PHLDB3, PHPT1, PHYKPL, PI16, PIEZO1, PIGB, PIGS, PIK3C2B, PIK3CA, PIK3CG, PIK3IP1, PIK3R1, PIM3, PINK1, PIP5K1C, PIR, PITPNM2, PITRM1, PKD1L1, PKHD1L1, PKIG, PKLR, PLA2G15, PLA2G4A, PLA2G4C, PLA2R1, PLAAT3, PLAAT4, PLAC8, PLAGL1, PLAT, PLAUR, PLCB1, PLCG2, PLCL1, PLD1, PLD6, PLEC, PLEK2, PLEKHG1, PLEKHG5, PLEKHM1, PLEKHO1, PLIN2, PLK2, PLK3, PLOD1, PLOD2, PLOD3, PLP2, PLPP3, PLPP4, PLPPR2, PLSCR4, PLVAP, PLXNA2, PLXNA3, PLXNB3, PLXND1, PMCH, PMF1-BGLAP, PML, PMP22, PMVK, PNPLA6, PNPLA8, PNPO, PNRC1, POLD4, POLK, POLR2J2, POLR2L, POLR3GL, POMGNT1, PON2, POU6F1, PPARA, PPFIBP1, PPIAL4G, PPIC, PPM1F, PPM1M, PPP1R15A, PPP1R16B, PPP1R18, PPP1R3D, PPP1R9B, PPP2R5B, PPP3CC, PRAF2, PRCP, PREX1, PRICKLE1, PRICKLE4, PRKACB, PRKCE, PRKCH, PRMT2, PRNP, PROCR, PROS1, PROX1, PRR14, PRR29, PRR5L, PRSS23, PRSS3, PRXL2A, PRXL2C, PSAP, PSMB10, PSMB8, PSMB9, PSME1, PSORS1C1, PTCHD4, PTGER4, PTGR1, PTGR3, PTGS1, PTGS2, PTHLH, PTPRB, PTPRE, PTPRH, PTPRM, PTTG1IP, PTX3, PURA, PUS10, PVR, PXDC1, PXDN, PXK, QPCT, QSOX1, RAB11FIP5, RAB13, RAB27A, RAB29, RAB32, RAB3D, RAB3IL1, RAB4B, RAB5C, RABAC1, RABEP2, RABIF, RAC2, RAD21L1, RAET1G, RAI1, RALA, RALB, RALGAPA2, RALGDS, RAMP2, RAP1A, RAP1GDS1, RAPGEF3, RAPGEF4, RAPGEF5, RAPH1, RARB, RASA4, RASGRP3, RASIP1, RASSF9, RBCK1, RBM24, RBMS3, RCAN1, RCN1, RCN3, RDX, RELA, RELB, RELL1, RELN, RENBP, RETREG2, RETSAT, REV3L, RFK, RFTN1, RFTN2, RFX8, RGCC, RGL1, RGS10, RGS19, RGS20, RGS3, RGS4, RGS5, RHBDF2, RHOB, RHOBTB3, RHOC, RHOG, RHOJ, RHOU, RIGI, RILPL1, RILPL2, RIN1, RIN2, RIN3, RIOK3, RIPK3, RIPOR1, RIT1, RNASE1, RNASE4, RNASEK, RNF103, RNF11, RNF14, RNF141, RNF144B, RNF149, RNF152, RNF181, RNF19A, RNF19B, RNF215, RNH1, RNPEPL1, ROBO3, ROBO4, RP2, RP9, RPH3AL, RPL13A, RPP25, RPS27L, RPS28, RPS6KA2, RPS6KA3, RPS6KA4, RPS6KA5, RPS8, RRAGC, RRAS, RSPO3, RTF2, RTL5, RTL8B, RTN4RL1, RUNX1, RUSC2, RUSF1, RWDD1, RWDD2B, RXRB, S100A13, S100A16, S100A6, S1PR1, SAMD14, SAMD5, SAMD9, SAMD9L, SAMSN1, SASH1, SAT1, SAT2, SCAPER, SCARA3, SCARB2, SCARF1, SCCPDH, SCD5, SCHIP1, SCML1, SCN1B, SCP2, SCPEP1, SCRN3, SCUBE2, SDCBP, SDCCAG8, SDF4, SDHA, SDHAF4, SDSL, SEC14L1, SEC14L2, SEC22A, SEL1L, SEL1L3, SELE, SELENOM, SELL, SELP, SELPLG, SEMA3F, SEMA3G, SEMA6B, SEMA6C, SEPTIN6, SERF2, SERINC1, SERINC3, SERPINB1, SERPINB2, SERPINB6, SERPINB8, SERPINE1, SERTAD2, SETD7, SFXN3, SGIP1, SGK1, SGMS2, SGSH, SH2B3, SH2D3C, SH3BGRL, SH3BGRL3, SH3BP5, SH3GLB1, SH3RF3, SH3TC1, SH3TC2, SHANK3, SHC2, SHE, SHISA4, SHLD1, SHROOM4, SIAE, SIDT2, SIGIRR, SIL1, SIPA1, SIRPA, SIRT2, SKAP2, SLC12A4, SLC12A6, SLC16A13, SLC16A3, SLC16A6, SLC17A5, SLC1A1, SLC1A4, SLC22A4, SLC25A30, SLC25A42, SLC26A11, SLC27A1, SLC30A4, SLC35A1, SLC35B3, SLC35D2, SLC35E4, SLC35G2, SLC38A10, SLC39A13, SLC40A1, SLC41A2, SLC41A3, SLC43A2, SLC46A3, SLC47A1, SLC48A1, SLC66A2, SLC7A11, SLC7A7, SLC8B1, SLC9A9, SLC9B2, SLCO2A1, SLFN11, SLFN5, SMAD3, SMAD6, SMAD9, SMARCA2, SMDT1, SMIM29, SMOX, SMPD1, SMTN, SNCA, SNCG, SNED1, SNRK, SNX14, SNX17, SNX22, SNX29, SNX3, SOAT1, SOX17, SOX18, SOX7, SP100, SP110, SP140L, SPA17, SPACA9, SPACDR, SPAG1, SPARC, SPATA18, SPATA20, SPATA7, SPESP1, SPHK1, SPNS2, SPOCD1, SPOCK1, SPR, SPRYD3, SPSB1, SPSB3, SPTBN5, SQOR, SQSTM1, SRGN, SRL, SRPX, SRPX2, SRR, SRXN1, SSH1, SSH2, SSTR1, ST3GAL1, ST3GAL4, ST3GAL5, ST6GALNAC2, ST6GALNAC3, ST6GALNAC4, ST6GALNAC6, ST8SIA4, ST8SIA6, STAB1, STARD13, STARD8, STAT5A, STAT6, STBD1, STC1, STEAP1B, STIM1, STING1, STK10, STK17B, STK32B, STOM, STON1, STS, STX10, STX11, STX12, STX5, STX8, STXBP5, STYK1, SUFU, SULF2, SULT1B1, SULT1C4, SULT1E1, SUMF1, SUMF2, SUN2, SUSD1, SUSD5, SUSD6, SVIL, SWAP70, SYBU, SYF2, SYNC, SYNE1, SYNE3, SYNGR2, SYNJ1, SYNJ2, SYNM, SYNPO, SYT11, SYTL4, TACC1, TACSTD2, TAGLN2, TAL1, TALDO1, TAMALIN, TANC1, TANC2, TANGO2, TANK, TAOK3, TAP1, TAPBP, TAPBPL, TBC1D10A, TBC1D10B, TBC1D19, TBC1D22A, TBC1D25, TBC1D8, TBC1D8B, TBC1D9, TBCK, TBL2, TBX18, TBX3, TBXAS1, TCAIM, TCEA2, TCEA3, TCEAL1, TCEAL3, TCEAL9, TCF25, TCIM, TCIRG1, TCN2, TCP11L2, TCTN1, TDRD10, TDRD7, TDRD9, TECPR1, TEK, TERF2IP, TET2, TEX264, TFEB, TFEC, TFPI, TFPI2, TGFB1, TGFB1I1, TGFB2, TGFB3, TGFBR2, TGFBR3, TGM2, THAP2, THBD, THBS1, THBS3, THRA, THSD1, THSD4, THSD7A, TICAM1, TIE1, TIGD6, TIMP1, TIMP2, TINAGL1, TINF2, TIPARP, TIPE1, TIPE3, TK2, TLE2, TLL1, TLN1, TLR1, TLR4, TM2D1, TM4SF1, TM4SF18, TM6SF1, TMBIM1, TMBIM4, TMC7, TMCC3, TMED3, TMED7-TICAM2, TMED9, TMEM101, TMEM107, TMEM109, TMEM120A, TMEM121, TMEM123, TMEM132A, TMEM140, TMEM154, TMEM17, TMEM171, TMEM179B, TMEM187, TMEM204, TMEM217, TMEM219, TMEM234, TMEM255B, TMEM263, TMEM273, TMEM35A, TMEM35B, TMEM37, TMEM42, TMEM43, TMEM44, TMEM50B, TMEM51, TMEM54, TMEM59, TMEM62, TMEM71, TMEM86A, TMEM88, TMEM9B, TMOD1, TMOD3, TMSB10, TMSB4X, TMX4, TNFAIP1, TNFAIP3, TNFRSF10A, TNFRSF10B, TNFRSF10C, TNFRSF14, TNFRSF1A, TNFRSF1B, TNFSF10, TNFSF12, TNFSF12-TNFSF13, TNFSF15, TNFSF18, TNFSF4, TNIP1, TNIP3, TNRC18, TNS1, TNS2, TOLLIP, TOM1, TOM1L2, TOR4A, TOX2, TP53I3, TP53INP1, TP53INP2, TPCN1, TPK1, TPM2, TPP1, TPRA1, TPRG1L, TPT1, TRADD, TRAM2, TRANK1, TRAPPC9, TRIB3, TRIM16, TRIM21, TRIM22, TRIM25, TRIM34, TRIM38, TRIM4, TRIM47, TRIM68, TRIM7, TRIM8, TRPM4, TRPV2, TRPV4, TSC22D1, TSC22D3, TSC22D4, TSHZ1, TSLIG3C, TSPAN11, TSPAN14, TSPAN15, TSPAN18, TSPAN31, TSPAN9, TSPO, TST, TTC28, TTC3, TTC39A, TTC7B, TTLL1, TUBA3D, TWF1, TWSG1, TXNDC5, TXNIP, TYK2, TYMP, UACA, UAP1L1, UBA7, UBE2B, UBE2J1, UBTD1, UBXN1, UBXN6, UEVLD, UFC1, UHRF2, ULBP2, UPP1, USE1, USP18, USP3, UTRN, UVRAG, VAMP3, VAMP5, VAMP7, VAMP8, VASH1, VAT1, VCAM1, VEGFB, VEGFC, VEPH1, VGLL4, VIM, VPS11, VPS13C, VPS28, VPS29, VPS37B, VPS9D1, VSIR, VWCE, VWF, WASHC3, WBP1L, WDR13, WDR47, WFS1, WIPF1, WIPI1, WLS, WNT4, WNT9A, WSCD1, WWOX, WWTR1, XIRP2, XKRX, XPA, XPNPEP1, YAF2, YIPF5, YPEL2, YPEL5, ZBTB16, ZBTB20, ZBTB22, ZBTB38, ZBTB4, ZBTB42, ZBTB47, ZC3H12C, ZC3H6, ZCRB1, ZDHHC1, ZDHHC14, ZDHHC24, ZEB1, ZEB2, ZFAND2B, ZFHX3, ZFP36, ZFPL1, ZFPM2, ZFYVE1, ZFYVE19, ZFYVE28, ZHX1, ZKSCAN1, ZMAT3, ZMAT5, ZNF25, ZNF251, ZNF277, ZNF366, ZNF396, ZNF436, ZNF438, ZNF467, ZNF469, ZNF518B, ZNF521, ZNF524, ZNF546, ZNF624, ZNF792, ZNF800, ZNF804A, ZNF862, ZNFX1, ZSCAN31, ZSWIM8
